Paper: PMC8080362
Source: Rummagene, which extracts columns of genes from supplementary tables. Genes are given as human symbols even where the study used another organism, and not in the table's order.

Column: 13046_2021_Article_1950.nxml--Substrate
Caption: TNKS**1**  Tankyrase binding motifs of tankyrase substratesTRF13BP2RNF146Axin1PTENMcl-1GMDPEX14ATG9MERIT40LKB1
Genes (8): BABAM1 GMDS MCL1 PEX14 PTEN RNF146 STK11 TERF1
